Gene lists read by software from the paper's tables and supplementary files (Rummagene). Names were converted to human gene symbols, whatever the organism studied; row order is not kept.

Genes (112): APPBP2, SAMD8, VAPA, SLC22A15, ARAF, SDE2, ARFRP1, EAF1, CNST, TET2, LITAF, RPL15, TCF12, JAK1, YTHDF3, TPD52, CHD2, DUSP10, PTP4A1, FLT3LG, GADD45B, SLC30A1, ITFG2, ENC1, RLIM, METTL18, MED10, ETS1, CREB1, STIP1, WDR1, TMT1A, MAP2K2, GART, HSP90AA1, IL13RA1, CYLD, NISCH, OSBPL5, SRRM1, FAM204A, PAPOLA, JUN, H3-3B, CD84, EMILIN2, HMGA1, GON4L, CEBPB, LHFPL2, PBXIP1, SIAH1, LMAN1, TALDO1, ARHGAP26, ZNF281, BAZ2B, ATP8B2, RASGRP1, TCN2, YWHAB, FOSL2, P4HB, LCK, ZNF639, ACTR2, SLC35E1, GTF2F1, MEGF9, TLR4, PRAG1, CCDC59, HSP90AB1, APBB1IP, AIMP1, RORA, DGKA, CLIC4, BICDL1, ABCF1, VPS35L, SERTAD3, PLK2, RRAS2, IL6R, VCPIP1, HAUS3, KAT7, BROX, ICAM2, SFXN1, PGD, ASXL1, ZNF512B, C9orf72, CARD6, PPP1R15A, PAG1, PAFAH1B1, CYTH1, PRPF6, INTS13, PTPN11, EHD1, RNMT, ATP8A1, ATF7, WBP11, CXCR4, ETNK1, CUL1, TNFRSF1A
Column: 1755-8794-4-61-S8.XLS-UP_Top3Factors_NetAffx-Unnamed_1
Caption: model from the swap experiment consisted of 457 unique Affymetrix probe sets (Additional File **8**)  Additional File 8Constituent probe identifiers of the top 3 factors of the breast cancer predictor. Table containing the Affymetrix probe identifiers of each of the top 3 factors identified in the study  Click here for file

Paper: PMC3178481
